Gene lists read by software from the paper's tables and supplementary files (Rummagene). Names were converted to human gene symbols, whatever the organism studied; row order is not kept.

Genes (19): VIM, TNFRSF11A, COL1A1, NT5E, DMP1, SCX, TNFSF11, DCSTAMP, CSF1, ALPL, B2M, HPRT1, ACP5, FAP, RUNX2, ASPN, TNFRSF11B, POSTN, SOST
Column: fcell-09-709408.nxml--Unnamed_3
Caption: expression of the genes was determined as 2–ΔCt. The primer sequences are listed in **Table 1**  Primer sequences used for quantitative polymerase chain reaction (qPCR)ENSG00000106819ENSG00000078098ENSG00000133110ENSG00000260428ENSG00000135318ENSG00000026025ENSG00000166710ENSG00000152592ENSG00000124813ENSG00000108821ENST00000231061ENSG00000162551ENSG00000167941ENSG00000165704ENSG00000141655ENSG00000120659ENSG00000184371ENSG00000164761ENSG00000164935ENSG00000102575

Paper: PMC8488427
